Source: Rummagene, which extracts columns of genes from supplementary tables. Genes are given as human symbols even where the study used another organism, and not in the table's order.

Genes (1918): A4GALT AACS AADAT AAMP AARS1 ABAT ABCA1 ABCC10 ABHD8 ABL1 ABRAXAS2 ACACA ACAD10 ACAD8 ACADVL ACAP1 ACBD4 ACIN1 ACO1 ACOT1 ACOT2 ACOT7 ACOT8 ACOXL ACSS3 ACTB ACTN1 ACTN4 ACTR5 ACVR1B ADAM15 ADAM22 ADAM9 ADAMTS16 ADAMTS8 ADAP1 ADAT1 ADAT3 ADCY1 ADCY5 ADCY6 ADCY9 ADH5 ADNP ADORA2B ADSS1 AFP AGMAT AHCYL1 AHDC1 AJUBA AK4 AKAP12 AKAP5 AKAP7 AKAP8 AKIRIN1 AKT1 AKT3 ALAS1 ALDH16A1 ALG2 ALG3 ALKBH3 ALMS1 AMACR AMMECR1L AMN1 ANAPC15 ANKFY1 ANKRD10 ANKRD36 ANKRD39 ANKRD54 ANKRD9 ANKS6 ANO8 ANP32A AP1G1 AP1S1 AP2S1 APBA2 APLP1 APLP2 AQR ARAP3 ARB2A ARF1 ARF4 ARFRP1 ARHGAP18 ARHGAP22 ARHGAP35 ARHGAP39 ARHGAP42 ARHGEF40 ARID1A ARID3B ARL3 ARL4C ARL8B ARMC1 ARMC7 ARMH4 ARPC2 ARPC5L ARSB ASAP1 ASAP3 ASB6 ASB8 ASPSCR1 ASS1 ASXL1 ATAD1 ATAD2B ATE1 ATOX1 ATP1A2 ATP2B1 ATP5F1D ATP5MC1 ATP5PD ATP6V0B ATP6V1B2 ATP6V1F ATP6V1G1 ATP8B2 ATP9B ATRIP ATXN1L ATXN2L ATXN7 ATXN7L3 AUNIP AURKB AXIN1 AXIN2 B3GALT1 B3GNT7 B3GNT9 B4GALNT3 B4GALT2 BABAM1 BAD BAG3 BAG5 BBC3 BBS12 BBS5 BCAR1 BCAS4 BCAT2 BCL11A BCL2L11 BCL2L2 BCL2L2-PABPN1 BCL9L BCR BDH1 BDNF BEND7 BID BIK BIN1 BLOC1S1 BLVRB BMF BMP7 BNIP3L BOD1 BPHL BRAP BRAT1 BRD4 BRMS1 BSCL2 BSDC1 BTAF1 BTBD2 BTBD3 C12orf60 C13orf42 C14orf119 C14orf93 C19orf47 C19orf53 C1orf216 C1orf226 C1orf35 C20orf96 C2CD4C C3orf18 C6orf132 C6orf89 C8orf82 CABLES2 CACNA2D2 CACNB3 CACNG7 CADPS CALHM6 CALN1 CALU CAMK2N2 CAMKK2 CAMSAP3 CANX CARD10 CARD8 CARHSP1 CASP3 CASP8AP2 CASP9 CBR1 CBR4 CBX3 CBX5 CC2D1A CC2D2A CCDC106 CCDC112 CCDC127 CCDC136 CCDC14 CCDC169 CCDC177 CCDC18 CCDC24 CCDC28A CCDC28B CCDC32 CCDC50 CCDC51 CCDC59 CCDC71 CCDC74B CCDC77 CCM2L CCND2 CCNG2 CCNI CCNJL CCNL1 CCPG1 CCT7 CCZ1 CD200 CD2AP CD2BP2 CD52 CD59 CD63 CD9 CDC34 CDC42BPA CDC42EP1 CDC50A CDC50B CDH1 CDH24 CDK14 CDK18 CDK2 CDK5RAP3 CDKAL1 CDKN1C CDR2 CDR2L CDS1 CEBPB CEBPZ CECR2 CELSR1 CENPL CENPM CENPV CEP135 CEP15 CEP170B CEP19 CEP55 CEP70 CERCAM CERS6 CFDP1 CGAS CGNL1 CGRRF1 CHAF1A CHD4 CHD6 CHD7 CHD8 CHEK1 CHLSN CHPF CHRM3 CHST14 CHST6 CHST8 CIC CILK1 CIRBP CKB CKS1B CKS2 CLASP1 CLCN2 CLCN7 CLDN10 CLDN12 CLDN6 CLIC4 CLK3 CLK4 CLP1 CLSPN CLUH CMTR1 CNIH2 CNOT10 CNOT4 COA4 COA8 COBL COG2 COG4 COIL COL14A1 COL16A1 COL18A1 COL23A1 COL26A1 COL5A1 COL5A2 COMMD4 COMMD9 COMTD1 COPA COPZ1 CORO1B COX19 COX20 COX7A2 COX7C COX8A COXFA4 CPD CPS1 CPT1A CPT2 CRABP2 CRACD CRADD CRAT CRB2 CREB3 CREG1 CRIPTO CRY2 CRYZL1 CSAD CSKMT CSNK1E CSNK1G2 CSTF3 CTBP2 CTDSP1 CTNND1 CTSA CTSC CTU2 CUEDC2 CWC22 CXCL12 CXCL3 CXCL5 CXXC5 CYB561D2 CYB5A CYB5D1 CYB5R3 CYBA CYCS CYTH2 CZIB DAB2IP DAGLA DARS2 DBF4 DBN1 DCLK1 DCTN1 DCTN4 DCTPP1 DDA1 DDIT3 DDIT4 DDOST DDT DDTL DDX19A DDX19B DDX23 DEAF1 DECR2 DEDD2 DELE1 DENND6A DERL3 DGUOK DHDDS DHRS3 DHX15 DHX8 DIAPH3 DLG4 DLGAP1 DLGAP3 DMKN DMXL1 DNAAF2 DNAAF4 DNAJB12 DNAJB6 DNAJC16 DNAJC25 DNAJC5 DNAL1 DNM1L DNMT3A DNTTIP2 DOCK5 DOLK DOP1B DPCD DPM1 DPM2 DPM3 DPPA2 DPPA3 DPPA4 DRG1 DSE DSTYK DTNA DUS1L DUSP14 DUSP6 DVL2 DYDC2 E2F2 E2F3 E2F4 ECE2 ECPAS ECRG4 EDEM1 EDF1 EDNRB EEF1B2 EEF1D EEF1G EEIG1 EFNA2 EFR3A EFS EGLN1 EI24 EIF2AK4 EIF3E EIF3I EIF3L EIF4B EIF4E EIF4G1 EIF5A ELAVL2 ELF1 ELF2 ELK4 ELMO3 ELMOD3 ELOVL4 ELOVL7 EML2 EMP3 ENDOV ENSA ENY2 EP300 EPB41L1 EPHA2 EPHB4 EPN1 EPS15 EPS8L2 ERBB2 ERCC3 ERF ERG28 ERGIC2 ERI3 ESPL1 ESRRA ETAA1 ETF1 ETFA ETFB ETNK2 ETV1 ETV4 ETV5 EXOC1 EXOC7 EXOC8 EXOSC2 EXOSC6 EXT1 EZH1 EZR F11R FABP6 FADS1 FADS2 FADS3 FAF2 FAHD2B FAIM FAM114A1 FAM124A FAM131A FAM168A FAM171B FAM174B FAM174C FAM193A FAM193B FAM53B FANCE FAR2 FARP2 FASN FAT1 FAT3 FBLIM1 FBN2 FBP1 FBRS FBXL15 FBXL18 FBXL5 FBXL7 FBXO17 FBXO27 FBXO41 FBXO45 FBXO9 FBXW5 FCHSD1 FEN1 FES FEZ1 FEZF1 FGD4 FGF2 FGFBP3 FGFR2 FGFR3 FGFRL1 FHOD1 FIGN FIGNL1 FIGNL2 FIS1 FIZ1 FKBP11 FKBP1B FKRP FLAD1 FLNB FLNC FLT1 FLT4 FLVCR2 FNDC8 FOXD3 FOXH1 FOXI3 FOXJ1 FOXO1 FOXO3 FREM2 FSAF1 FSCN1 FSD1 FUBP3 FURIN FUT1 FUT2 FUT4 FXYD6 FZD2 FZD7 G3BP1 GAL GAL3ST1 GALNT10 GALNT12 GAN GAPDHS GAPVD1 GATAD2A GATD1 GBA2 GCAT GCLM GDF11 GDF15 GDF3 GFUS GINS2 GINS3 GJC3 GLB1L2 GLB1L3 GLDC GLI1 GLS GMEB1 GMEB2 GMFB GNA12 GNA14 GNAL GNAZ GNG10 GNG3 GNPAT GNPDA1 GNPTAB GNPTG GOLGA1 GOLPH3L GOLT1A GORAB GOSR1 GPATCH11 GPATCH2L GPC6 GPLD1 GPR137 GPR153 GPR176 GPR27 GPRIN1 GPS2 GRB7 GRID2 GRIP1 GRK6 GRM4 GRSF1 GRWD1 GSDME GSE1 GSK3A GSTA4 GSTO1 GSTO2 GSTT1 GSTZ1 GTF2A1 GTF2B GTF2E1 GTPBP3 GUCA1A GULP1 GYG1 H1-0 H3-3A H4C16 HAUS3 HAUS4 HAX1 HCFC1R1 HCN4 HDAC1 HDDC3 HEATR5B HEMK1 HES1 HES3 HESX1 HEXIM2 HEY2 HID1 HIPK3 HIVEP1 HK1 HLCS HLTF HMGN2 HMOX1 HNRNPA1 HNRNPA1L2 HNRNPA2B1 HNRNPAB HNRNPC HNRNPF HNRNPH1 HNRNPU HOMEZ HPS1 HROB HS3ST2 HS3ST5 HSD17B4 HSPA2 HSPA9 HSPB8 HTATIP2 HTR1D HTR3A HTR7 IBTK ICMT ID3 IDO1 IER2 IER5 IFFO1 IFI6 IFNLR1 IFRD1 IFT56 IGDCC3 IGF2BP1 IGFBP6 IGFLR1 IGLON5 IGSF21 IGSF8 IL17RA IL17RD IL34 IMP3 IMP4 INF2 ING4 INHBE INO80B INO80D INPP5A INPP5F INPP5J INPPL1 IPO4 IPO5 IQCC IQCE IQGAP2 IRF1 IRF2 IRS1 IRX2 ISG20L2 ISYNA1 ITGA1 ITGA2 ITGA7 ITLN2 ITSN1 ITSN2 IWS1 JAK1 JAKMIP2 JAZF1 JMJD1C JMJD4 JUND KARS1 KAT8 KCNG1 KCNK1 KCTD1 KCTD11 KCTD15 KCTD2 KCTD6 KDELR1 KDM3B KDM4C KDM5A KHDC1 KIAA0040 KIAA0930 KIAA1671 KIAA2013 KIF1A KIF20B KIF26A KIF2C KIF3B KIFC2 KIRREL2 KLC1 KLF12 KLF16 KLF7 KLHDC10 KLHDC8B KLHL20 KLHL5 KLKB1 KLRG1 KMT2D KMT2E KPNB1 KREMEN2 KRTCAP2 L1TD1 L3MBTL2 LAMA5 LAMTOR1 LARP1 LARP1B LCK LDB2 LDLR LETM1 LFNG LIG3 LIME1 LIMK2 LIN7A LIN9 LMBR1L LMNB1 LMO3 LMO7 LMTK3 LOC728743 LPIN2 LRFN4 LRIG1 LRP10 LRP8 LRR1 LRRC14 LRRC17 LRRC2 LRRC8A LRRC8B LRTOMT LSM4 LTBP1 LTBP4 LURAP1 LY6E LYNX1 LYSMD1 LZTS1 M6PR MAGOH MAML1 MAN2A2 MAN2C1 MAP2 MAP2K6 MAP3K12 MAP3K2 MAP4K2 MAPK8IP1 MARCHF5 MARCKS MARCKSL1 MARK2 MARVELD3 MATCAP1 MBOAT1 MBP MCAM MCAT MCF2L2 MCL1 MCM5 MCOLN1 MDFI MDN1 MDP1 MED12L MED18 MED19 MEF2D MELK MEPCE METAP1 METTL16 METTL17 METTL22 METTL25 METTL25B METTL3 MFN2 MGA MGAT1 MGAT2 MGAT3 MGAT4B MGAT5 MICAL3 MIDN MIEN1 MIER2 MIF MIIP MKNK2 MKRN1 MLLT10 MLPH MMP14 MMP15 MMP16 MMP17 MMP25 MNAT1 MOCS3 MORC2 MPND MPV17L2 MPZL1 MRAP2 MRAS MRC2 MRI1 MRPL19 MRPL23 MRPL24 MRPL28 MRPL34 MRPL42 MRPL44 MRPL48 MRPL52 MRPL55 MRPS10 MRPS27 MRPS31 MRPS5 MRS2 MSI2 MSL2 MTF2 MTFP1 MTFR1 MTFR1L MTHFD1 MTMR12 MTO1 MVD MXD4 MXI1 MYADM MYB MYCBP2 MYCN MYH14 MYL9 MYLIP MYLK MYO1E MYOZ1 MYOZ3 MYSM1 MZT2B N4BP2L2 NAA15 NAA38 NAA40 NAB1 NAB2 NACC1 NACC2 NALF1 NAPB NAT9 NAV1 NAV2 NBEA NCAPD3 NCOA1 NCOA2 NCOA7 NCSTN NDRG2 NDST1 NDUFAF7 NDUFB4 NDUFC1 NDUFS1 NDUFS5 NDUFV3 NEDD4L NES NEURL4 NFAT5 NFE2L1 NFE2L3 NFKB2 NFKBID NFRKB NGDN NGEF NGLY1 NHERF1 NHP2 NHSL1 NHSL3 NIPAL3 NKAIN1 NLE1 NLGN4X NLN NMB NME4 NOL11 NOL9 NOP2 NOS1AP NOTCH1 NPEPPS NPIPB5 NPR2 NPRL2 NQO2 NR2F6 NR3C1 NR4A1 NR5A2 NRCAM NRIP3 NRP2 NRSN2 NRXN2 NSMCE4A NTMT1 NTS NUAK2 NUCKS1 NUCLEOLIN NUDCD1 NUDT4 NUMA1 NUP188 NUP205 NYAP1 OAZ2 OBSL1 OCEL1 OLFM1 OPA3 ORMDL2 OSBPL3 OSBPL9 OTUB1 OTUD3 OXA1L P2RX4 PAAF1 PABIR1 PABPN1 PACSIN2 PAFAH1B3 PAM PAN3 PANK1 PANK4 PAPLN PAPOLG PAPSS2 PAQR4 PAQR7 PARD6B PARP16 PATZ1 PAXIP1 PAXX PBXIP1 PCBP2 PCCA PCCB PCDH1 PCDH7 PCDHGC3 PCOLCE2 PDCD6 PDE12 PDE6D PDE7A PDE9A PDLIM1 PDLIM7 PDS5B PDZD8 PEBP1 PEDS1 PEF1 PELO PEX16 PEX26 PFAS PFKFB3 PFKFB4 PFKM PGAP3 PGAP6 PGGT1B PGPEP1 PHACTR1 PHACTR2 PHAF1 PHC1 PHC2 PHETA1 PHF14 PHF19 PHF21A PHF3 PHF5A PHKG2 PHLPP2 PHPT1 PHYH PHYHD1 PHYKPL PIF1 PIGB PIGL PIGM PIGP PIGX PIH1D1 PIK3R1 PIK3R3 PIM1 PINK1 PIP5K1B PKMYT1 PKNOX1 PKP4 PLA2G3 PLA2G7 PLAC9 PLAGL2 PLCB3 PLCD3 PLD3 PLEKHB1 PLEKHG4 PLEKHG4B PLEKHG5 PLEKHH3 PLEKHM2 PLEKHO2 PLK3 PLOD1 PLOD3 PLSCR1 PLXNB1 PMAIP1 PMEL PMM2 PNKD PNMA1 PNMA2 PNMT PNPLA6 POC1A POC1B PODXL POFUT1 POLDIP3 POLE2 POLE4 POLL POLR2E POLR2J POLR2K POMGNT1 POMT2 PPFIA3 PPIL1 PPIL4 PPM1B PPM1L PPM1N PPP1R12C PPP1R14B PPP1R16A PPP1R16B PPP1R35 PPP1R9A PPP2R2A PPP2R3A PRADC1 PRC1 PRDM10 PRDM4 PREX1 PRICKLE1 PRKACB PRKAG1 PRKAR1B PRKD3 PRKX PRMT3 PRMT5 PRP4K PRPF18 PRR13 PRR19 PRR7 PRRC2B PRSS8 PRX PRXL2A PRXL2B PSEN1 PSENEN PSMB2 PSMB5 PSMB7 PSMD14 PSMD2 PSMD5 PSMD6 PSMD9 PTCD2 PTEN PTER PTGR1 PTMA PTP4A3 PTPDC1 PTPN18 PTPN9 PTPRN2 PTPRS PTTG1 PUM1 PWP1 PWWP2A PXDN PXN PYCARD PYCR3 PYGM PYGO2 QRSL1 R3HDM2 RAB11FIP3 RAB11FIP5 RAB12 RAB17 RAB1B RAB2A RAB2B RAB38 RAB3A RAB42 RAB5B RAB6A RABEP2 RABL3 RAD50 RAD51D RAD54L RALBP1 RANBP17 RANGAP1 RAP1GAP2 RAP2A RAP2B RAPGEF1 RAPGEF5 RARG RASA2 RASA3 RASGEF1A RASGRP2 RASIP1 RBBP5 RBCK1 RBM22 RBM23 RBM28 RBMS1 RBP1 RBPJ RBPMS2 RBX1 RC3H1 RCAN3 RCC2 RCCD1 RCE1 RCN1 RCN2 RCOR1 RCOR2 RECQL4 REEP2 REEP3 REPIN1 RESF1 RETREG3 RETSAT REXO1 REXO2 RFC3 RFFL RGL4 RGS10 RGS12 RGS2 RHBDD1 RHEBL1 RHOB RHOBTB2 RHOF RIMKLB RIN1 RIPK1 RMND1 RMND5B RND1 RNF14 RNF144B RNF145 RNF166 RNF175 RNF185 RNF19A RNF215 RNF220 RNF26 RNF38 RNF40 RNF44 RNF8 ROR1 RORB RPAP1 RPL10A RPL11 RPL13A RPL22 RPL35 RPL36AL RPL4 RPLP0 RPN1 RPP25L RPP30 RPS21 RPS26 RPS29 RPS6KA1 RPS6KB1 RPS6KB2 RPS8 RPTOR RPUSD2 RREB1 RRP15 RSL24D1 RTEL1 RTKN RTN2 RTN3 RTN4IP1 RTN4RL2 RUFY1 RUFY3 RWDD1 S100A10 S100A11 SACK1F SACM1L SAE1 SALL1 SALL2 SAR1B SARNP SATB1 SCAND1 SCAPER SCGB3A2 SCHIP1 SCNM1 SCPEP1 SCYL1 SDCBP2 SDE2 SDHA SEC14L2 SEC14L4 SEC24A SEC24C SEC24D SEC61B SECISBP2 SEL1L SEL1L3 SEMA3F SEMA4C SEMA6B SEMA6C SENP1 SEPHS1 SEPTIN3 SERHL2 SERPINB1 SERPINB6 SERPINB9 SERPING1 SERPINH1 SERTAD1 SERTAD3 SETD1B SETD3 SETD4 SF1 SF3B3 SFR1 SFRP1 SFRP2 SFT2D3 SFXN2 SFXN5 SGSM2 SGTB SH2B1 SH2B3 SH2D3A SH3BGRL3 SH3BP2 SH3GL1 SHC1 SHISA5 SHISAL2B SHKBP1 SIN3A SIPA1L1 SIPA1L2 SIRAL2 SIRT1 SIVA1 SIX4 SKAP2 SKIDA1 SLAIN1 SLBP SLC12A9 SLC16A12 SLC16A5 SLC18A2 SLC1A3 SLC1A5 SLC22A17 SLC22A23 SLC25A15 SLC25A40 SLC2A1 SLC2A11 SLC2A4 SLC2A4RG SLC33A2 SLC35F1 SLC35F6 SLC37A1 SLC38A10 SLC38A12 SLC38A9 SLC43A1 SLC43A2 SLC43A3 SLC45A3 SLC4A5 SLC4A7 SLC61A1 SLC6A6 SLC6A9 SLC7A5 SLC7A7 SLC7A8 SLC8B1 SLMAP SLU7 SMAD3 SMARCA4 SMARCB1 SMC5 SMG6 SMIM12 SMIM20 SMIM3 SMPD4 SMTN SMUG1 SMYD2 SMYD5 SNAI3 SNAP47 SNAPC5 SNF8 SNPH SNRNP40 SNTG2 SNUPN SNX21 SNX33 SOCS2 SORBS1 SOX11 SOX12 SOX13 SOX21 SP3 SPARC SPART SPC24 SPEN SPINDOC SPNS1 SPP1 SPR SPRED1 SPRTN SPRY1 SPRY2 SPRY4 SPRYD3 SPTBN1 SPTSSB SQSTM1 SRC SRCAP SRD5A3 SREK1 SREK1IP1 SRP14 SRPK2 SRRM1 SRRT SRSF5 SSBP4 ST14 ST3GAL2 STAMBP STAP2 STAT6 STC1 STK11 STK11IP STK17B STK32C STMN1 STMN3 STOM STON2 STPG1 STRA6 STRN4 STT3A STX10 STX6 SULT1A1 SUOX SUPT16H SUPV3L1 SWAP70 SYNDIG1 SYTL1 TAC3 TADA2A TAF12 TALDO1 TANGO6 TANK TARBP2 TARS2 TBC1D10A TBC1D10B TBC1D20 TBC1D22B TBC1D9B TBKBP1 TBL1XR1 TCEA1 TCF7L1 TCF7L2 TDRD3 TEAD3 TECPR2 TEF TENM3 TENT5B TERF1 TERF2IP TET3 TFAP4 TFRC TGIF1 TGOLN2 THOC6 THOC7 THY1 THYN1 TIAL1 TIAM1 TIGD5 TIMM10 TINAGL1 TIPE1 TJAP1 TLE3 TLN1 TM2D2 TM4SF18 TM9SF1 TM9SF4 TMA7 TMBIM1 TMCC2 TMED5 TMED8 TMEM115 TMEM120B TMEM121B TMEM129 TMEM132B TMEM140 TMEM143 TMEM147 TMEM160 TMEM170A TMEM18 TMEM184B TMEM186 TMEM198 TMEM208 TMEM209 TMEM222 TMEM231 TMEM234 TMEM250 TMEM258 TMEM26 TMEM53 TMEM80 TMEM81 TMEM8B TMEM92 TMTC1 TMUB2 TMX2 TNFRSF12A TNFRSF25 TNFSF11 TNIP2 TNK1 TNNC2 TNNI3 TNNT1 TNNT2 TNPO3 TNRC6C TOB2 TOM1 TOR2A TOX4 TP53I3 TPBG TPCN1 TPD52L1 TPD52L2 TPGS1 TPM2 TRAF2 TRAF6 TRAM1 TRIB3 TRIM13 TRIM16 TRIM2 TRIM23 TRIM36 TRIM4 TRIM41 TRIM46 TRIM52 TRIM56 TRIM71 TRIM8 TRIO TRIOBP TRIP10 TRIP6 TRMT1 TRMT61A TRNP1 TROAP TRPM3 TRPM4 TSC22D4 TSHZ3 TSN TSNARE1 TSNAX TSPAN14 TSPAN15 TSPAN3 TSPYL1 TSPYL4 TSR1 TSR3 TSTD1 TTBK2 TTC1 TTC19 TTC3 TTC39A TTC4 TTC9 TTC9C TTK TTLL1 TTLL5 TTLL7 TTYH3 TUBA1A TUBA1B TUBA1C TUBD1 TUBG1 TUBG2 TUFM TULP4 TVP23C TVP23C-CDRT4 TXLNA TYRO3 U2AF1L4 U2AF2 UBB UBC UBE2C UBE2D2 UBE2G1 UBE2I UBE2L6 UBE2Z UBLCP1 UBN2 UBR5 UBTF UBXN1 UBXN2A UCMA UCP2 UFSP1 UGP2 UHRF2 UNC13A UNC45A UNKL UQCC4 URM1 USB1 USE1 USF1 USP18 USP28 USP54 USP7 USP8 VANGL2 VASN VASP VCAN VDAC2 VEGFA VEPH1 VIL1 VMA22 VPS26B VPS33B VPS54 VPS72 VSIG10 VWA8 WBP11 WBP4 WDFY1 WDPCP WDR19 WDR33 WDR36 WDR4 WDR5 WDR53 WDR54 WDR73 WEE1 WRAP73 WSB2 WSCD1 WWC1 XBP1 XTBD1 YAP1 YARS2 YBX2 YIF1A YIPF2 YWHAZ ZBED11 ZBTB1 ZBTB17 ZBTB18 ZBTB2 ZBTB25 ZBTB3 ZBTB37 ZBTB38 ZBTB39 ZBTB44 ZBTB46 ZBTB48 ZBTB7B ZC3H18 ZC3H4 ZC3H7B ZC3HAV1 ZC3HC1 ZCCHC17 ZDHHC13 ZDHHC14 ZDHHC22 ZDHHC5 ZFAT ZFP1 ZFP62 ZFP64 ZFTA ZFTRAF1 ZGPAT ZHX2 ZIC2 ZIC5 ZMIZ1 ZMYND8 ZNF114 ZNF2 ZNF212 ZNF219 ZNF239 ZNF274 ZNF281 ZNF282 ZNF300 ZNF318 ZNF32 ZNF329 ZNF358 ZNF398 ZNF425 ZNF48 ZNF483 ZNF485 ZNF514 ZNF524 ZNF526 ZNF544 ZNF557 ZNF577 ZNF579 ZNF581 ZNF606 ZNF609 ZNF613 ZNF623 ZNF629 ZNF649 ZNF689 ZNF70 ZNF706 ZNF740 ZNF775 ZNF784 ZNF785 ZNF786 ZNF827 ZNF830 ZNG1F ZNRF3 ZRANB1 ZSCAN18 ZSCAN2 ZSWIM1 ZSWIM3 ZSWIM4 ZSWIM7 ZW10 ZWILCH
Column: media-2.xlsx-0hrs_E-P-IN-Gene

Genes (1991): A2ML1 AACS AADAT AAMP AARS1 ABAT ABCA1 ABCA2 ABCA7 ABCC10 ABHD16B ABHD2 ABHD8 ABL1 ABRAXAS2 ACACA ACAD10 ACAD8 ACADVL ACAP1 ACBD4 ACIN1 ACO1 ACOT1 ACOT2 ACOT4 ACOT7 ACOT8 ACOXL ACSS3 ACTB ACTG2 ACTN4 ACTR5 ACVR1B ADAM15 ADAM22 ADAMTS12 ADAMTS16 ADAMTS8 ADAP1 ADAT1 ADAT3 ADCY1 ADCY5 ADCY6 ADCY7 ADCY9 ADH5 ADNP ADORA2B ADSS1 AFG2A AGAP5 AHCYL1 AIG1 AJM1 AJUBA AK4 AKAP11 AKAP5 AKAP7 AKAP8 AKAP8L AKT1 AKT3 ALAS1 ALDH16A1 ALG3 ALMS1 ALS2 AMMECR1L AMN1 ANAPC16 ANKFY1 ANKRD1 ANKRD10 ANKRD36 ANKRD39 ANKRD54 ANKRD9 ANO8 ANP32A ANTXR1 ANXA1 ANXA3 AP1G1 AP1S1 AP2S1 APLP1 APLP2 AQR ARAP3 ARB2A ARF1 ARF3 ARF4 ARFRP1 ARHGAP18 ARHGAP22 ARHGAP33 ARHGAP35 ARHGAP39 ARHGAP42 ARHGAP9 ARHGEF10 ARHGEF40 ARID3B ARL3 ARL4C ARL8B ARMC1 ARMH4 ARPC5L ARSB ASAP1 ASAP3 ASB6 ASB8 ASCC1 ASGR1 ASS1 ASXL1 ATAD1 ATAD2B ATE1 ATOSA ATOX1 ATP1A2 ATP2B1 ATP5F1D ATP5MC1 ATP5PD ATP6V0D1 ATP6V1B2 ATP6V1C1 ATP6V1F ATP6V1G1 ATP8B2 ATRIP ATXN1L ATXN2L ATXN7 ATXN7L3 AUNIP AURKB AXIN1 AXIN2 B3GALT1 B3GNT7 B3GNT9 B4GALNT3 B4GALT2 B4GALT4 BABAM1 BAD BAG3 BAG5 BAIAP3 BBC3 BBS5 BBS9 BCAR1 BCAS4 BCL11A BCL2L11 BCL2L2 BCL2L2-PABPN1 BCL9L BCR BDH1 BDNF BID BIK BIN1 BLOC1S1 BLOC1S2 BLVRB BMP7 BNIP3L BPHL BRAP BRAT1 BRD4 BRD7 BRME1 BRMS1 BSCL2 BSDC1 BTAF1 BTBD2 BTG2 C13orf42 C14orf119 C14orf93 C18orf32 C19orf47 C19orf53 C19orf73 C1QTNF6 C1orf216 C1orf35 C20orf96 C22orf15 C22orf39 C2orf78 C2orf81 C3 C6orf132 C6orf89 C8orf82 CACNA2D2 CACNG6 CACNG7 CADPS CALCOCO2 CALHM6 CALN1 CALU CAMK2N2 CAMKK2 CAMSAP3 CANX CARD10 CARD8 CARHSP1 CASP3 CASP9 CBR1 CBR4 CBX1 CBX3 CBX5 CBY3 CC2D1A CC2D2A CCDC106 CCDC112 CCDC127 CCDC136 CCDC14 CCDC24 CCDC28A CCDC28B CCDC32 CCDC40 CCDC51 CCDC74B CCDC77 CCM2L CCND2 CCNG2 CCNI CCNJL CCNL1 CCPG1 CCR10 CCT6B CCT7 CCZ1 CD200 CD248 CD2BP2 CD63 CD9 CDA CDC16 CDC34 CDC42BPA CDC42EP1 CDC45 CDC50A CDC50B CDH1 CDH24 CDH3 CDK14 CDK2 CDK5RAP3 CDK9 CDKAL1 CDKN1C CDKN3 CDR2L CDS1 CEBPB CEBPD CEBPZ CECR2 CELF1 CENPA CENPK CENPL CENPM CENPQ CENPV CEP135 CEP15 CEP170B CERCAM CFAP300 CFDP1 CGNL1 CGRRF1 CHAC1 CHAF1A CHD4 CHD6 CHD8 CHEK1 CHLSN CHPF CHRM3 CHRNA9 CHST14 CHST6 CHST8 CIC CILK1 CILP2 CIRBP CKAP4 CKB CKS1B CLASP1 CLCN2 CLCN6 CLDN1 CLDN10 CLDN12 CLDN6 CLDN7 CLGN CLIC4 CLIP1 CLK3 CLK4 CLN8 CLP1 CLPSL2 CLSTN1 CLUH CNIH2 CNOT10 CNOT11 CNOT4 CNTNAP1 COA4 COA8 COBL COG2 COIL COL14A1 COL16A1 COL18A1 COL23A1 COL26A1 COL6A3 COMMD4 COMMD9 COMTD1 COPZ1 CORO1B COX19 COX20 COX7A2 COX7C COX8A COXFA4 CPS1 CPT2 CRABP2 CRACD CRADD CRAT CREB3 CRIPTO CRY2 CRYM CSAD CSKMT CSNK1E CSTF3 CTBP2 CTCF CTNNBIP1 CTNND1 CTSC CTSK CUEDC2 CWF19L1 CXCL1 CXCL12 CXCL3 CXCL5 CXCL6 CXCR2 CXXC5 CYB561D2 CYB5A CYB5D1 CYB5R3 CYB5R5 CYCS CYP2U1 CYTH2 CZIB DAB2IP DARS2 DAZAP1 DBF4 DBN1 DCLK1 DCTD DCTN1 DCTN2 DCTN4 DCTPP1 DDA1 DDIT3 DDIT4 DDT DDTL DDX19A DDX19B DDX23 DDX54 DEAF1 DECR2 DEDD2 DELE1 DENND6A DERL3 DGKH DGKQ DGUOK DHDDS DHRS3 DHX8 DIAPH3 DLG4 DLGAP1 DLGAP3 DMKN DMXL1 DNAAF2 DNAAF4 DNAJA2 DNAJB12 DNAJB6 DNAJC12 DNAJC16 DNAJC25 DNAJC4 DNAJC5 DNAL1 DNMT3A DNTTIP2 DOCK4 DOCK5 DOK3 DOLK DOLPP1 DPCD DPM1 DPM2 DPM3 DPPA2 DPPA4 DRC10 DRG1 DSE DSTYK DTNA DTWD2 DUS1L DUSP11 DUSP14 DUSP15 DUSP6 DVL2 DYM E2F2 E2F3 E2F4 ECE2 ECI2 ECPAS ECRG4 EDEM1 EDF1 EDN1 EDNRB EEF1D EEF1G EEIG1 EFNA2 EFR3A EFS EGLN1 EI24 EIF2AK4 EIF3E EIF3I EIF3K EIF3L EIF4E EIF4G1 EIF5A ELAVL2 ELF2 ELK4 ELMO1 ELMO3 ELMOD3 ELOVL4 ELOVL7 EMILIN2 EML2 EMP3 EMX1 ENDOV ENHO ENSA ENY2 EP300 EPB41L1 EPHA2 EPHB4 EPN1 EPS8L2 ERBB2 ERCC3 ERF ERG28 ERGIC2 ERI3 ESPL1 ESPN ESRRA ETFA ETFB ETNK2 ETV1 ETV4 EXOC1 EXOC7 EXOC8 EXOSC2 EXOSC6 EXT1 EZR F10 F11R FABP6 FADS1 FADS2 FADS3 FAHD2B FAM114A1 FAM124A FAM131A FAM133B FAM168A FAM171B FAM174B FAM174C FAM193A FAM193B FAM50B FAM53B FAM76A FANCE FAR2 FARP2 FASN FAT1 FBLIM1 FBRS FBXL15 FBXL18 FBXL7 FBXO41 FBXO45 FBXO9 FBXW5 FCHSD1 FCSK FEN1 FES FEZ1 FGD4 FGF12 FGF2 FGF21 FGFBP3 FGFR2 FGFR3 FGFR4 FGFRL1 FHDC1 FHIP1A FHOD1 FIGN FIGNL1 FIS1 FIZ1 FKBP11 FKBP1B FKBP2 FKBP9 FKRP FLAD1 FLNB FLNC FLT1 FLT4 FLVCR1 FLVCR2 FNDC8 FOXD3 FOXH1 FOXI3 FOXJ1 FOXL2 FOXO1 FOXO3 FPGS FREM2 FSAF1 FSCN1 FSD1 FUBP3 FURIN FUT1 FUT2 FUT4 FXYD6 FZD7 G3BP1 GAB2 GABRA5 GABRB3 GABRP GAL GAL3ST1 GALNT12 GALNT4 GALNT7 GAMT GAN GAPDHS GAPVD1 GARIN1B GATAD2A GATD1 GBA2 GCAT GCLM GDF11 GDF15 GDF3 GFUS GIGYF1 GINM1 GINS2 GINS3 GJC3 GLB1L2 GLB1L3 GLDC GLI1 GLI2 GLS GMEB1 GMEB2 GMFB GNA12 GNA14 GNAL GNAZ GNG10 GNG3 GNPAT GNPTG GOLGA1 GOLGA6C GOLPH3L GOLT1A GORAB GORASP2 GOSR1 GPATCH11 GPATCH2L GPC6 GPHN GPR137 GPR153 GPR176 GPR27 GPR87 GPRIN1 GPS2 GPX4 GRAMD1B GRIN2D GRIP1 GRK6 GRSF1 GSE1 GSK3A GSTA4 GSTO1 GSTO2 GSTT1 GSTZ1 GTF2A1 GTPBP3 GUCA1A GULP1 GYG1 H1-0 H3-3A HAPSTR1 HAUS3 HAUS4 HAUS8 HAX1 HCFC1R1 HCN4 HCST HDAC1 HDAC5 HDDC3 HEATR5B HELZ2 HES1 HES3 HEXIM2 HID1 HIPK3 HIVEP1 HIVEP2 HK1 HLCS HLTF HMGA1 HMGN2 HMOX1 HNRNPA1 HNRNPA1L2 HNRNPA2B1 HNRNPAB HNRNPC HNRNPF HNRNPH1 HNRNPU HOMEZ HPS1 HRC HROB HSD17B4 HSPA2 HSPA5 HSPB8 HTATIP2 HTR3A HTR7 IBTK ICMT ID3 IDO1 IER2 IER5 IER5L IFI30 IFI6 IFIT5 IFNLR1 IFRD1 IFT56 IGDCC3 IGF2BP1 IGFBP6 IGFLR1 IGLON5 IGSF21 IGSF8 IL17RA IL20RB IL32 IL34 IMP3 IMP4 INF2 INHBE INO80D INPP5A INPP5F INPP5J INPPL1 IPO4 IPO5 IQCC IQCE IQGAP2 IRF1 IRF2 IRF7 IRS1 IRX2 ISL2 ISYNA1 ITGA1 ITGA2 ITGA4 ITGA5 ITGA7 ITLN2 ITSN2 IWS1 IZUMO1 JAK1 JAKMIP2 JAZF1 JMJD1C JMJD4 JUND KARS1 KAT8 KBTBD11 KBTBD4 KCND2 KCNF1 KCNG1 KCNK1 KCTD1 KCTD11 KCTD15 KCTD2 KDELR1 KDM4C KDM5A KHDC1 KIAA0040 KIAA1671 KIAA2013 KIF1A KIF20B KIF26A KIF3B KIF5A KIFC2 KIRREL2 KLF16 KLF5 KLHDC10 KLHL20 KLHL5 KLKB1 KLLN KMT2D KMT2E KPNB1 KREMEN2 KRR1 KRTCAP2 L1TD1 L3MBTL2 LAD1 LAMTOR1 LANCL1 LANCL2 LARP1 LARP1B LAT LCK LDB2 LDLR LETM1 LFNG LIF LIG3 LIME1 LIMK2 LIN37 LIN7A LIPA LMBR1L LMNB1 LMO3 LMO7 LMTK3 LOC728743 LPIN2 LRFN4 LRIG1 LRP10 LRP8 LRR1 LRRC14 LRRC2 LRRC8A LRRC8B LRTOMT LSM4 LSM6 LTBP1 LTBP4 LTBR LTV1 LY6E LYNX1 LYSMD1 LZTS1 LZTS2 MAB21L4 MAFK MAGOH MALT1 MAML1 MAML3 MAN2A2 MAN2C1 MAP10 MAP2 MAP2K6 MAP3K12 MAP3K2 MAP4K1 MAPK8IP1 MARCHF5 MARCKS MARCKSL1 MARK2 MARVELD3 MATCAP1 MAU2 MBOAT1 MBP MCAM MCAT MCL1 MCM10 MCM5 MCOLN1 MDP1 MED12L MED18 MED19 MED23 MEF2B MEF2D MEGF8 MELK MEPCE METAP1 METTL17 METTL3 MFAP5 MFN2 MGA MGAT1 MGAT2 MGAT4B MICAL3 MIDN MIEN1 MIER2 MIF MIIP MKNK2 MKRN1 MLLT10 MMP11 MMP14 MMP15 MMP16 MMP17 MMP25 MNAT1 MOCS3 MORC2 MPND MPV17L2 MPZL1 MRAP2 MRAS MRC2 MRI1 MRPL19 MRPL23 MRPL28 MRPL34 MRPL37 MRPL40 MRPL42 MRPL43 MRPL48 MRPL52 MRPL55 MRPS10 MRPS18A MRPS31 MRPS5 MRS2 MSI2 MSL2 MTCH2 MTFP1 MTFR1 MTFR1L MTHFD1 MTHFR MTMR12 MXI1 MYADM MYCN MYH14 MYLK MYO1E MYO9B MYOZ1 MYOZ3 MYSM1 MZT2B N4BP2L2 NAA15 NAA38 NAA40 NAB1 NAB2 NACC1 NAGLU NAPB NARS2 NAT9 NAV1 NAV2 NBEA NCAPD3 NCOA1 NCOA2 NDRG2 NDST1 NDUFA13 NDUFAF7 NDUFC1 NDUFS3 NDUFS5 NDUFS7 NDUFV3 NEIL1 NEURL4 NFAT5 NFATC2IP NFE2L1 NFKB2 NFKBID NFRKB NGLY1 NHERF1 NHP2 NHSL1 NHSL3 NKAIN1 NLE1 NLGN4X NLN NLRP12 NMB NME4 NMNAT1 NOA1 NOL11 NOL3 NOL9 NOTCH1 NPEPPS NPIPB5 NPPB NPPC NPR1 NPR2 NPRL2 NQO2 NR2C2AP NR2F6 NR3C1 NR5A2 NRF1 NRIP3 NRP2 NRROS NRSN2 NSD1 NSMCE4A NT5C3A NTMT1 NTS NUAK1 NUAK2 NUCKS1 NUDCD1 NUDT22 NUDT4 NUMA1 NUP188 NUP205 NUPR1 NYAP1 OAZ2 OBSL1 OCEL1 ODF2L OLFM1 ONECUT1 OPTN ORMDL2 OSBPL3 OSBPL7 OSBPL9 OTUB1 OTUD1 OXA1L OXSM P2RX4 PAAF1 PABIR1 PABPN1 PACSIN2 PAFAH1B3 PALLD PAM PAN3 PANK1 PANK4 PAPLN PAPSS2 PAQR7 PARP16 PATZ1 PAXX PBXIP1 PCBP2 PCCA PCCB PCDH1 PCDHGC3 PCOLCE2 PDE4C PDE6D PDE7A PDGFB PDIA4 PDLIM1 PDLIM7 PDS5B PDZD8 PEBP1 PEDS1 PEG10 PELO PEX1 PEX11G PEX16 PEX26 PFAS PFKFB4 PFKM PGAP3 PGAP6 PGGT1B PGM1 PGPEP1 PHACTR1 PHACTR2 PHAF1 PHC1 PHC2 PHF14 PHF19 PHF21B PHF3 PHF5A PHKG2 PHLDA1 PHLPP2 PHPT1 PHYH PHYHD1 PHYKPL PIF1 PIGB PIGL PIGP PIH1D1 PIK3CD PIK3R1 PIK3R2 PIK3R3 PIM1 PINK1 PIP5KL1 PKMYT1 PKNOX1 PKP4 PLA2G3 PLA2G7 PLAU PLCB3 PLCD3 PLD3 PLEKHB1 PLEKHG4 PLEKHG4B PLEKHG5 PLEKHG6 PLEKHH3 PLEKHM2 PLEKHO2 PLK3 PLK4 PLOD1 PLSCR1 PLXNB1 PMEL PMM2 PNKD PNMA2 PNMT PNPLA6 POC1A POC1B PODXL POLDIP3 POLE2 POLE4 POLL POLR2B POLR2E POLR2K POLR3B POMC POMGNT1 POMT1 POMT2 POP7 PPARD PPFIA3 PPIL1 PPIL4 PPM1B PPM1F PPM1L PPM1N PPP1CA PPP1R12C PPP1R14B PPP1R16A PPP1R16B PPP1R35 PPP1R3C PPP1R9A PPP2R3A PPP6R1 PPWD1 PRADC1 PRC1 PRDM10 PRDX5 PREX1 PRICKLE1 PRKACB PRKAG1 PRKAR1B PRKCG PRKD3 PRMT3 PRMT5 PROK2 PRP4K PRPF18 PRR13 PRR14 PRR7 PRRC2B PRSS8 PRX PRXL2A PRXL2B PSD PSENEN PSMB5 PSMB7 PSMC3 PSMD14 PSMD2 PSMD5 PSMD6 PSMD9 PTEN PTER PTGR1 PTMA PTP4A3 PTPDC1 PTPN18 PTPN9 PTPRCAP PTPRN2 PTRH1 PUM1 PWP1 PWWP2A PXDN PXN PYCR3 PYGM PYGO2 QPCT QRFP QRSL1 R3HDM2 RAB11FIP3 RAB11FIP5 RAB12 RAB17 RAB1B RAB2B RAB36 RAB37 RAB38 RAB42 RAB5B RAB6A RABEP2 RABGAP1L RABL6 RAD50 RAD51D RAD54L RALB RAN RANBP17 RANGAP1 RAP1GAP2 RAP2A RAP2B RAPGEF1 RAPGEF2 RAPGEF5 RARG RARRES2 RASA2 RASA3 RASGEF1A RASGRF2 RASGRP2 RASIP1 RBCK1 RBM19 RBM22 RBM23 RBM28 RBM48 RBMS1 RBPJ RBPMS2 RBX1 RC3H1 RCAN3 RCC2 RCCD1 RCE1 RCN2 RCOR1 RCOR2 RDH5 RECQL4 REEP3 REM2 REPIN1 RESF1 REST RET RETSAT REXO1 REXO2 RFC3 RFC5 RFFL RFXANK RGL4 RGS12 RGS2 RHBDD1 RHEBL1 RHOBTB2 RHOF RHOH RIMKLB RIN1 RIPK1 RMND1 RMND5B RND1 RNF14 RNF144B RNF145 RNF168 RNF175 RNF185 RNF19A RNF215 RNF220 RNF26 RNF38 RNF40 RNF44 ROR1 RORA RP9 RPAP1 RPL10A RPL11 RPL17 RPL17-C18orf32 RPL22 RPL35 RPL36AL RPLP0 RPN1 RPP25L RPS15 RPS26 RPS29 RPS6KA1 RPS6KB1 RPS6KB2 RPS8 RPTOR RPUSD2 RREB1 RRP15 RRP7A RSL24D1 RSPH3 RTEL1 RTKN RTN2 RTN3 RTN4IP1 RTN4RL2 RUFY1 RUFY3 RWDD1 S100A11 S100PBP SACK1F SACM1L SAE1 SALL1 SALL2 SAMD15 SAMD4A SAR1B SARNP SATB1 SCAND1 SCAPER SCD SCGB3A2 SCHIP1 SCNM1 SCNN1A SCOC SCYL1 SDCBP2 SDE2 SDHA SEC11C SEC14L2 SEC14L4 SEC24A SEC24D SEL1L SEL1L3 SEMA3F SEMA4C SEMA4F SEMA6B SEMA6C SENP1 SEPHS1 SEPTIN3 SERHL2 SERPINB1 SERPINB6 SERPINB9 SERPINE1 SERPING1 SERPINH1 SERTAD1 SERTAD3 SETD1B SETD4 SF1 SFRP1 SFRP2 SFT2D3 SFXN2 SFXN5 SGCE SGSM1 SGSM2 SGTB SH2B1 SH2D3A SH2D3C SH3BP2 SH3D19 SH3GL1 SHC1 SHC2 SHISA5 SHISAL2B SHKBP1 SIN3A SIPA1L1 SIPA1L2 SIRT1 SIVA1 SIX4 SKAP2 SKIDA1 SLAIN1 SLC12A9 SLC16A12 SLC16A5 SLC18A2 SLC1A3 SLC1A5 SLC22A17 SLC22A23 SLC25A15 SLC25A18 SLC25A40 SLC2A1 SLC2A11 SLC2A4RG SLC33A2 SLC35F1 SLC35F6 SLC37A1 SLC38A10 SLC38A12 SLC38A9 SLC41A1 SLC43A1 SLC43A3 SLC45A3 SLC45A4 SLC4A3 SLC4A5 SLC4A7 SLC61A1 SLC67A1 SLC6A6 SLC6A9 SLC7A5 SLC7A7 SLC8B1 SLC9A5 SLFN5 SLMAP SMAD3 SMARCA4 SMARCB1 SMC5 SMG6 SMIM12 SMIM20 SMIM29 SMIM3 SMPD4 SMS SMTN SMUG1 SMYD2 SMYD5 SNAP47 SNAPC5 SNF8 SNRNP40 SNTG2 SNUPN SNX11 SNX21 SNX33 SOCS2 SORBS1 SOX11 SOX12 SOX13 SP3 SPARC SPC24 SPECC1 SPEN SPIN1 SPINDOC SPNS1 SPP1 SPR SPRED1 SPRTN SPRY1 SPRY2 SPRY4 SPRYD3 SPRYD7 SPTBN1 SPTSSB SQSTM1 SRC SRCAP SRD5A3 SREK1 SREK1IP1 SRPK2 SRR SRRT SRSF10 SSBP4 ST14 ST3GAL2 ST6GALNAC4 STAMBP STAP2 STAT6 STC1 STIP1 STK11 STK11IP STK17B STK32C STMN1 STMN3 STOM STON1 STON2 STRA6 STRN4 STT3A STX10 STX2 STX6 STX8 SULT1A1 SUOX SWAP70 SYCE1L TAC3 TADA2A TAF12 TALDO1 TANK TARBP2 TARS2 TBC1D10A TBC1D10B TBC1D16 TBC1D19 TBC1D20 TBC1D22B TBC1D9B TBKBP1 TCF7L1 TCF7L2 TCP11L2 TDRD3 TEAD3 TEAD4 TEF TENM3 TERF1 TERF2IP TET3 TFAP4 TFCP2L1 TFRC TGIF1 TGOLN2 THOC6 THOC7 THY1 THYN1 TIGD5 TIMM10 TJAP1 TLE3 TLN1 TM9SF1 TM9SF4 TMA7 TMBIM1 TMCC2 TMCO4 TMED8 TMEM115 TMEM120B TMEM132B TMEM134 TMEM143 TMEM147 TMEM160 TMEM161A TMEM167A TMEM168 TMEM170A TMEM18 TMEM186 TMEM198 TMEM208 TMEM209 TMEM222 TMEM231 TMEM234 TMEM250 TMEM253 TMEM258 TMEM53 TMEM80 TMEM8B TMEM92 TMPRSS3 TMTC1 TMUB2 TMX2 TNFRSF12A TNFRSF1A TNFRSF25 TNFRSF6B TNFSF11 TNIP2 TNNC2 TNNI3 TNNT1 TNNT2 TNRC18 TNRC6C TOB2 TOM1 TOR2A TOX4 TP53I11 TP53I3 TPBG TPCN1 TPD52L1 TPD52L2 TPGS1 TPM2 TPRKB TRAF1 TRAF2 TRAM1 TRIB3 TRIM13 TRIM16 TRIM2 TRIM23 TRIM36 TRIM38 TRIM4 TRIM41 TRIM46 TRIM52 TRIM71 TRIM8 TRIP10 TRIP6 TRMT1 TRMT112 TRMT61A TROAP TRPM3 TRPM4 TRPT1 TSC22D4 TSHZ3 TSN TSNARE1 TSNAX TSPAN14 TSPAN18 TSPAN3 TSPO TSPYL1 TSPYL4 TSR1 TSR3 TSSK3 TSSK6 TSTD1 TTBK2 TTC1 TTC19 TTC3 TTC9 TTC9C TTK TTLL1 TTLL5 TTLL7 TTYH3 TUBA1A TUBA1B TUBA1C TUBB6 TUBD1 TUBG2 TUFM TULP1 TULP3 TULP4 TXLNA TYRO3 U2AF1L4 U2AF2 UBE2D2 UBE2G1 UBE2L6 UBE2Z UBLCP1 UBN2 UBTF UBXN1 UBXN2A UCK1 UCMA UCP2 UFSP1 UGP2 UIMC1 UNC13A UNC45A UNKL UQCC4 URM1 USB1 USE1 USF1 USHBP1 USP18 USP28 USP43 USP54 USP7 USP8 VANGL2 VASH2 VASP VCAN VDAC2 VEGFA VEGFB VEPH1 VGF VMA22 VOPP1 VPS26B VPS33B VPS54 VSIG10 VWA8 WDPCP WDR19 WDR33 WDR36 WDR5 WDR53 WDR54 WDR73 WEE1 WLS WRAP73 WRNIP1 WSB2 WWC2 XKR9 XRCC4 XTBD1 YAP1 YARS1 YBX2 YIF1A YIPF2 YJEFN3 YWHAZ YY2 ZBTB1 ZBTB17 ZBTB18 ZBTB2 ZBTB25 ZBTB3 ZBTB32 ZBTB38 ZBTB39 ZBTB44 ZBTB46 ZBTB7B ZC3H18 ZC3H4 ZC3HC1 ZCCHC17 ZDHHC5 ZFAND2A ZFAT ZFP1 ZFP62 ZFP64 ZFP90 ZFTA ZFTRAF1 ZGPAT ZHX2 ZIC2 ZIC5 ZMIZ1 ZMYND8 ZNF114 ZNF2 ZNF212 ZNF213 ZNF219 ZNF239 ZNF274 ZNF277 ZNF281 ZNF282 ZNF318 ZNF319 ZNF32 ZNF329 ZNF346 ZNF358 ZNF398 ZNF425 ZNF48 ZNF483 ZNF485 ZNF492 ZNF514 ZNF524 ZNF526 ZNF532 ZNF544 ZNF557 ZNF577 ZNF579 ZNF581 ZNF606 ZNF613 ZNF623 ZNF629 ZNF649 ZNF689 ZNF697 ZNF70 ZNF717 ZNF740 ZNF775 ZNF783 ZNF784 ZNF785 ZNF786 ZNF827 ZNF830 ZNG1F ZNRF3 ZRANB1 ZSCAN18 ZSCAN2 ZSWIM1 ZSWIM3 ZSWIM4 ZSWIM7 ZW10
Column: media-2.xlsx-3hrs_E-P-IN-Gene

Paper: PMC11142193 (part 1 of 5)
